Source: Rummagene, which extracts columns of genes from supplementary tables. Genes are given as human symbols even where the study used another organism, and not in the table's order.

Genes (2306): MFNG, CIAO2A, UPF2, TMED9, IL32, FLOT1, COX6B1, TBL1XR1, MPC2, RABAC1, IFIT5, UQCRB, GOLGA4, EIF4A1, DSTN, TBCB, COX7A2L, SAMD9L, MRPL28, TNFSF14, CBX3, MDH1, MIS18BP1, ERP44, LSM5, SLC2A3, ANKLE2, PSMB4, RHBDF2, NUCKS1, MIF, CD96, RPS13, HM13, FYN, SRSF4, EAPP, BRD2, SSR1, LTAP1, JUN, ECHS1, EIF2S3, CXXC5, HSPA8, EIF2A, PTPN1, OPTN, DNAJC8, STARD10, CWF19L2, MRPS6, SH3BGRL, HSD17B11, CALR, GCH1, LCK, SKAP1, TENT5C, CHST2, COA4, KCTD20, C1orf21, COX7C, TMSB4X, SNRPB2, PSMA3, RBM38, TMED4, EMB, MRPS5, AIP, ADGRG1, PIN4, ERO1B, HDDC2, BZW1, NAP1L4, RBM17, SEC61G, PIP4K2A, PPP1R14B, GPX4, STARD3NL, AP2M1, PDE3B, ADAR, UGP2, ARHGDIA, ERGIC2, TGFBR3, CBX7, NAA38, NOP56, NFU1, STAT5A, MT-ND4, PTPRC, TMBIM1, GON4L, LAIR2, AGO2, NDUFA11, POLR3GL, GBP3, STOML2, NDUFAF3, RIOK3, COMMD2, RPS8, SMIM26, C1orf52, FAM162A, TPST2, TCF7, IL2RG, RPLP0, PRDX6, HSPA9, PTPN2, PSMB10, TM9SF3, NFATC2, LMO4, NR4A3, MAD2L2, SNX6, HLA-DPA1, MZT1, CTDNEP1, USP47, NDUFA6, ATP5MC3, CHD3, CDC42SE1, CCL5, MAP4, PTGDR, TIPARP, GABARAPL2, BTG2, IRF1, RNASEH2C, C12orf57, CCL4, UBE2D3, ARL6IP1, H2AJ, TPM3, LYPLA1, DDX18, NR4A2, SRI, MRPL41, ERGIC3, SPPL2A, MKKS, RPL17, CHTOP, ST13, PTPN4, SDHAF2, NLRC5, RSRP1, GZMM, TNRC6B, MAP3K2, TRA2B, SMIM7, ZNF428, LPXN, ITGAL, FTL, RSL24D1, OCIAD1, ZNFX1, PRR5L, HIGD1A, PABPN1, GADD45GIP1, RRBP1, HNRNPH2, GMFG, GZMA, IFNGR1, HES4, PAIP2, PARK7, PSMC1, ACAP1, EMP3, SH2D1A, LACTB, APOL3, KDM2B, GLTP, SNRPD1, CCND3, COPS3, TBCA, JPT1, WSB1, CD47, RNF138, NKTR, COMMD8, SSH2, CAPZA1, TTC38, RBM25, AMD1, SELENOS, CREM, IL4R, DPF2, RPL18A, DDT, AKR1C3, SLC15A4, CYTH4, GNG2, KDM6B, DDX39A, CDV3, CFL1, NUCB1, APMAP, ARPC5, SMIM11, BUD23, RPS21, PSME3IP1, NFKBIB, TANK, NCOR1, CBLB, SMC3, EIF2S2, ZBTB38, CCL2, CCZ1, SUB1, VDAC1, HELZ, RPL13, PFDN1, RPS4X, DNAJC4, B3GNT7, MAT2B, MDM4, SNRPE, CTSC, NPM1, GNAI3, XCL1, SYNRG, GGA1, RPL27A, COPE, NUDT22, ELOVL5, FNBP1, CEBPD, SENP5, UHMK1, CHD1, LBH, RAB4A, IL18RAP, SNU13, ZBP1, SP140, CHMP5, ZNF688, TZMP1, FAM3C, MYDGF, METTL9, MEA1, VPS51, CNDP2, TMEM256, ZC3HAV1, DUSP10, EIF3K, TENT4B, ELL2, ARF6, CLIC3, YWHAE, PNKD, DDX6, DEK, NDUFB5, CAPN2, APOL2, SMARCE1, EML4, PMAIP1, MVD, RASSF1, ZBTB1, ARHGDIB, EIF3A, TOP2B, ATP5ME, GNLY, NME3, ABCF1, TRIM13, GPR171, TSSC4, BNIP3L, RBM7, RPL7A, LAPTM5, RTN4, CXCL8, PSMB9, GNA13, CCDC85B, DNM2, DYNLL1, GNG5, NR1H2, BTF3, BBX, ERLEC1, GTPBP1, PDIA4, NSRP1, NT5C3A, STAT2, TMEM170A, SPCS3, ARIH2, RPL36AL, SIPA1, FAM50A, YWHAB, SRSF9, SSR4, WASF2, SETD2, LSM6, TRIM38, TXN, HSP90AA1, CCDC88C, GIMAP4, GPATCH8, ADAM8, GGA2, TSPAN32, SAMSN1, EIF4EBP1, SLAMF7, RASSF5, ZKSCAN1, GMCL1, IFRD1, ZFAND5, CAP1, CARD8, RPL23A, MRPS34, CD2BP2, ATF6B, RNF187, HNRNPR, TSPYL1, LSM3, ZBTB20, HDAC1, TACC1, BAG1, METTL26, MRPL20, REX1BD, C1GALT1, PABPC4, SAR1B, RAP1B, EGR2, PLEKHA2, PPP1R15A, ATP6V0E1, RBMX, NFKB2, RNF19A, BUB3, CHD4, ARPC2, RAB5IF, MZT2B, RALA, HCST, LAMTOR5, RPA3, STK4, UBE2L3, CLNS1A, CASP1, RPL13A, TRIM44, POLR2H, TMEM140, BBLN, TES, ILK, YWHAQ, SNX20, MT-ATP6, HMGB2, IRF3, AUTS2, MRPL51, TMEM126B, WDR1, LMNA, SMIM12, ZNF106, ARHGAP30, ABLIM1, RBM6, CSNK1G2, TAF9, HBB, UBE2V2, ANXA5, SERTAD1, POLR2E, NDUFS2, JAK1, HNRNPH3, AK2, NRDC, KRT10, PLAAT3, ADD3, MRPL14, RANBP2, EIF1B, SUMF2, MSL3, RBM33, ADSS2, ZNF148, COX14, KDM2A, LUZP1, CCDC124, CMC2, TNFSF10, NBL1, DBF4, UBE2S, EIF1, NDUFS7, IFI6, PPIG, LMAN1, EOMES, HAVCR2, RBL2, YBX1, CHMP3, FTH1, DYNLRB1, PCMTD1, PSIP1, SKI, EPSTI1, TMC6, RPL8, PCGF5, MGAT1, KLF13, ZCRB1, MORF4L2, VIM, RPS18, SPN, PTS, JAK3, ATP5PF, PTGES3, NEMF, MICOS10, PRMT2, SMG1, MXD4, MITD1, HEXIM1, SDCBP, PPP1R11, ZFP36L1, DDX5, SYNE2, BAZ2A, PTPRE, EI24, MYCBP2, JMJD1C, RPS3, DNAJC19, CLEC2D, MYL12A, NELFE, RNF5, CREBZF, DR1, SMIM15, ARL6IP4, MCTP2, BACH2, RAP2B, G3BP2, UNC50, HNRNPA3, P2RX5, RPL18, CALM3, S100A10, EIF3F, GCC2, RAC2, RPS23, COMMD3, RPL34, CYTH1, MAP1LC3B, SNRNP200, CCDC66, CTSB, ITGB1, TM2D1, PLEKHJ1, COPB1, GPR65, ZNF394, TIMM13, YIPF5, NACA, DNAJC3, FEZ1, NABP1, TMSB10, CCT2, DNAJA1, CCL3, ARHGAP25, TAF12, DUSP1, FAM111A, ZFP36L2, CCNI, COTL1, SMIM29, PSMD8, IVNS1ABP, DDX24, FOXN3, CDC40, RPS20, SLA2, B3GAT3, KDELR2, NDUFB11, ARF5, SSR2, ARRB2, TRAPPC10, FKBP11, RPS6, G3BP1, RPL41, UBE2J1, BUD31, LSP1, ABRACL, TALDO1, KGD4, HLA-F, ARPP19, MKNK2, TMEM50A, SAMHD1, GATA3, ENO1, TIMM8B, HBP1, TSPO, ECH1, PKM, FBXW5, PRKACB, CHRAC1, DOK2, STAT3, HLA-E, CHMP4A, CDK17, HADHA, ITGB1BP1, CLK4, NDUFS8, RFC1, JTB, FBXO6, AGPAT4, USF2, VAV3, CD83, FAM133B, ATP1A1, STAU1, EPC1, RAP1A, CWC25, DDX21, PTP4A1, KDM5A, ANKH, PKN1, EPB41, EID1, STUB1, MIEN1, PXN, RPS27L, MX2, GPCPD1, MRPS21, TXNIP, ASAP1, RNF168, BTG1, IFIT1, CDKN2D, RNASET2, SCAF11, CDC37, NDUFB3, TMEM230, OSER1, RHOA, MRPL52, SP110, SRPK2, IQGAP1, HNRNPA1, VPS28, TPM4, IDS, TNFRSF9, CDK6, SELENOH, RAB2A, PCSK7, BRD7, CCPG1, XRN2, IMP3, LYRM2, S100A11, IL1B, KTN1, TRAM1, NUCB2, RASGRP1, TLE5, OSTC, UPP1, STX11, RNPS1, CLEC2B, TOMM22, SAT1, RAB21, COX17, ALKBH7, CDC26, HECTD1, NT5C, CWC15, PLEKHB2, SLC30A7, GPRIN3, PSME1, H2AZ1, IFIT2, FYB1, SEC14L1, HIF1A, EDF1, S100A6, NDUFB4, SMARCC2, SRSF1, PARP1, PPP4C, VAMP2, IRF2, CDKN1B, S100A9, RSL1D1, CSK, CAPZB, CTSW, ZAP70, RAP2C, RCN2, TMED2, TIMP1, VTI1B, ACTR3, IFI35, PIK3AP1, H3-3A, KCNAB2, TMA7, PRR7, RAB27A, RAB11A, PSMB3, PAXX, SFT2D1, ZNF207, PARP14, RPS6KA1, RPL3, TUT7, MIB2, CD82, PSME4, LLPH, EVI2B, FASLG, TRA2A, RPL29, SNRPD3, NSA2, SSBP4, SELENOK, FUS, NUTF2, CDK2AP2, SERPINB1, CISD3, RPL27, MAP2K3, GTF2I, SSBP1, RPL4, MRPS16, GADD45B, KMT2E, HIPK2, ATP5F1C, LSM10, SDF2L1, CTNNB1, ELF2, NCS1, GPR155, KRAS, DHX36, RGS10, FBXO34, CYTIP, TOP1, ZFC3H1, NARS1, MRPS14, ALKBH5, ITPRIP, ARPC5L, CNP, ETF1, FBXL15, OAZ1, SLTM, PPM1K, RPSA, SDHC, ATP5PD, FDPS, THAP2, ARID5A, COX6A1, THOC2, TMEM9B, ARHGEF1, BORCS7, ALDOA, RNPEPL1, ITGB7, GLRX, SMAP1, IRF2BP2, PNRC1, NMI, RACK1, HNRNPC, RFTN1, SUPT4H1, ICAM3, ARAP2, MAP3K8, INTS6, NOP58, NUDCD2, ZNF706, CACYBP, PPIA, KARS1, FAM177A1, AKIRIN1, CDC42, TRIR, CD99, PSME2, WDR83OS, USP18, MGST3, ZBTB43, RNF181, STK17B, CSGALNACT2, SELPLG, MRPL27, RNF213, GPSM3, RPL6, CHMP1B, ZNHIT1, ARL6IP5, HSBP1, MECP2, IGBP1, OARD1, BTG3, TMEM243, ZNF22, NOSIP, IQGAP2, DYNLT1, BEX4, TRIM56, SQSTM1, EGLN2, JMJD6, CASP3, PRKCB, PPDPF, SLC25A3, SOD1, SRSF11, BCAS2, RAMP1, VKORC1, TRMT112, COX7B, LTB, RPSA2, ARHGEF3, MSN, DRAP1, IL15RA, ITM2B, IFI16, RAB22A, CRBN, SRP14, RAB8A, TKT, SERF2, ISG15, AHI1, LGALS1, NDUFA12, HERC5, LCP1, DENR, C9orf78, SELENOF, PFKFB3, CLIC1, MAPRE2, LAMP1, CD7, C11orf58, NOP53, RASGRP2, HNRNPUL1, PYCARD, CSRNP1, SHOC2, TBX21, HLA-B, MT-ND5, H2AZ2, MT1G, AAK1, STAT4, RPL37, VPS29, RAC1, UBXN4, TSTD1, ABI3, SERPINB9, NBN, CD48, RNF7, NDUFA13, TAF1D, ANXA6, PRDX3, ENY2, G6PD, CXCL3, TRAPPC6A, FGR, ISCU, MT-ND2, GTF2B, MCL1, RAB11FIP1, YIPF4, HLA-DPB1, SREK1IP1, POLR1F, METRNL, RPN2, PRR13, APBB1IP, UPF3A, RALGAPA1, CRELD2, MT-CYB, HOPX, CALM2, CEBPZOS, C1orf56, GBP1, LEPROTL1, HLA-DRA, FUBP1, BHLHE40, NUB1, ZNF276, RNF126, EIF4E, SET, DUSP5, COX5B, ST6GALNAC6, PIGX, COXFA4, RPS10, STX8, PRKX, ANAPC11, FCGR3A, CXCR4, MTLN, DNAJB11, PGRMC2, HSH2D, RESF1, ACADVL, H2AC18, ATP5MC2, SHFL, AKAP9, CASP4, HERPUD1, HSPA5, PGK1, TUT4, BAZ1A, ZCCHC10, CYRIB, ZC3H7A, CD37, FUNDC2, TPP1, MYH9, MARCKSL1, EIF3J, PSMD4, REL, MTRFR, AGTRAP, KLRD1, OCIAD2, TUBA1A, EVI2A, FOXO3, PYHIN1, GPATCH2L, ANXA2R, ATP6V1E1, TSLIG1, TADA3, LYAR, TOPORS, PSMC2, BATF, DCXR, BLOC1S1, PRPF6, TRAPPC3, HGSNAT, CTDSP1, MYL12B, MRPL11, MED28, S100A8, TMEM59, NFKB1, SETD5, AP2B1, NAMPT, DHRS7, PDCD4, SOD2, TNFRSF18, PTPN18, EIF4B, XPC, SIVA1, HELZ2, SRSF6, ARHGAP15, PRMT1, ANP32E, USP11, PFDN2, RBBP4, SREK1, EIF4A2, PFN1, LRRFIP1, BSG, CNPY2, BST2, RALGDS, OSTF1, HP1BP3, H4C3, GPBP1, UBB, FGFR1OP2, ANXA2, ATRAID, UBE2I, RIPOR2, MESD, PDE4B, CD53, LY6E, RSRC2, PET100, PPP1R10, TWF2, PHIP, TLE4, CD164, UBE2L6, PPP1CA, PDE4D, TMEM258, MOAP1, PRDX1, TMBIM6, AKAP13, CALCOCO1, LYZ, RPL32, RBCK1, POLR2J3, IER5, PHF1, BTN3A2, FAM53B, NMT1, UBL3, POLR2L, EXOC7, BRWD1, TAPBP, RIGI, CSNK1D, VPS37B, DTX3L, IDI1, ERICH1, TM2D3, BIRC2, STAG3, CCDC90B, PITPNC1, SARAF, RPL12, PLAAT4, USP34, ORMDL2, NSD1, VMP1, OAS2, IFNG, PIM2, DARS1, FOSB, GIMAP1, MIDEAS, PDCD5, LAT, MT-ND4L, MYO1G, PRDM1, GRK2, MBP, CEBPZ, BAX, S100A4, PHF20, SFPQ, TRAPPC1, EEF1B2, ZNF791, PARP9, PCBP1, MTIF3, CANX, MYOM2, RHOF, FAAP20, C16orf54, HNRNPL, LDHA, HMGA1, BSDC1, ZEB2, ANKRD36, RALY, DUT, PRRC2C, SLFN5, MMADHC, B4GALT1, NDUFV1, NDUFV2, CHMP4B, MRPL47, EFHD2, CMSS1, RPS26, RASA3, ATP5F1E, HINT1, DCK, NDUFC1, CEBPB, SMARCA5, SEPTIN7, HIKESHI, LSM2, AZIN1, PSMA4, COX8A, ASH1L, COMMD7, CHD9, NDUFB9, C14orf119, RBIS, IKZF1, BCL2L11, FNDC3B, TCEA1, RPL10A, TMEM219, RPL14, KLRF1, COPS6, HIGD2A, DNAJB1, EMD, SLA, TMEM134, MLLT3, MAFF, PRKCH, STAT1, UCP2, OFD1, JOSD1, UBC, UBE2E3, ZMYM2, CYLD, TCEAL8, GZMH, AOAH, DDOST, PPA1, SRSF2, ZNHIT3, RPS24, RHOC, TNFRSF14, NDUFA8, AKAP5, RRP7A, B3GNT2, PPIE, PRELID1, FGFBP2, PATL2, GET3, FIS1, MAP2K1, TMEM123, SRSF5, JUNB, ARID5B, MINDY2, CD300A, RPL22L1, ARID4A, RAB11B, AMZ2, DNMT1, RPS12, CHST12, SNX10, PDCD6, ITGAE, MZT2A, NHLRC3, PEX2, THRAP3, CHP1, NR3C1, GUK1, TMEM208, PCM1, CD2, MGAT4A, SH2D2A, HAGH, LCP2, MOB3A, CMIP, MAT2A, AP3S1, PSMC3, SLC50A1, CELF2, RPS5, ITGB2, PPP2CA, TMIGD2, ILKAP, PCNP, TNFRSF1B, EIF2AK2, RNF139, CXCL1, PTGDS, ICAM1, STAG2, IFITM2, RAB29, RPL21, ZBTB16, FOXP1, HNRNPDL, ID2, TXNL1, ZFAND2B, COPS9, TSEN54, CTSD, GPAA1, ING3, MT-CO2, RPL19, RPL26, KRT86, HNRNPA0, POLR2A, BANP, MLEC, PHB1, SDHD, PNN, ZMAT2, ATP5IF1, PRNP, PPP1R18, MT-CO1, CHCHD1, IL7R, PPIB, AKR1A1, XCL2, NMRK1, CNOT2, LPIN2, RSBN1L, TOX4, EHD1, CXCL5, FAM53C, EIF4H, PRDX2, MCUB, PSMB2, FLNA, RPL15, RPS7, CLK1, PDE4A, MRPS18B, DYNC1I2, TAOK3, CCSER2, ODF2L, UBE2D2, POLR2G, COPA, SNAPIN, WDR54, CHD2, THOC7, XRCC5, RASGEF1B, ERAP2, EMC6, TSPYL2, TAGLN2, DDIT4, GZMB, TNIP1, STX10, CARD19, RBM3, CYBC1, HERC6, VPS4B, CFLAR, JUND, MED30, METTL23, PTK2B, CHD6, IFT25, DIAPH1, IL10RA, NAPA, UBALD2, BROX, SMIM19, YPEL1, PGLS, PABPC1, RNF125, TGFB1, SYNGR2, NDUFAF8, WAC, MT-ND1, COX5A, MRFAP1, HNRNPAB, DDIT3, EEF1A1, SRSF3, CEMIP2, ARF1, PSMD11, BANF1, FXYD5, GLUD1, ABHD17A, CD3E, ADAM10, EIF3D, POLR1D, USP15, SORL1, GSDMD, GNAS, N4BP1, POLR2J, CD8A, NUDC, RPLP1, PSMC4, MPG, SNRPG, CORO1A, SYAP1, TSC22D3, ABHD2, YES1, SH3BGRL3, CAPZA2, OTULIN, TNFRSF25, NAP1L1, ATP6AP2, SNRPD2, AKAP17A, NXT1, HINT2, SRP9, CLIP1, HLA-A, GNB2, SLC75A1, MRPL34, TMCO1, PHPT1, OAS1, POLR2B, TRIM33, KPNA1, CDK12, FCER1G, VAMP8, CCND2, NFKBID, ANKRD12, SATB1, STK17A, SRSF7, C6orf62, GTF3C1, SRRM2, CD63, KLF6, CALM1, BIN1, VAMP5, TNIP2, ANP32A, SNX17, TYMP, DOCK8, IL16, GRAP2, RASAL3, DNPH1, DDX27, SAT2, TNFAIP3, UBE2B, PTPN22, SLC25A6, SNRPB, DNAJC15, MVP, PDIA3, PIM3, SMAD7, UAP1, PSMD7, CD74, OSBPL8, NFKBIA, UBAC2, TTC39C, P2RY8, MAPK1, ERH, GTF2H5, UTRN, MRPS12, MRPL55, ODC1, EIF5B, TUBA1B, ORAI1, TRABD, MORC3, PA2G4, WDR33, FMNL1, VMA22, CSNK1A1, TMEM120B, CMTM6, ITSN2, CUTA, LGALS3, CHCHD2, CNOT6L, SPOCK2, BTN3A1, ATP5MF, MRPL36, SERP1, GLIPR1, HLA-C, ARLN, DCAF7, CST3, SRM, SIK1, CYBA, CEP350, FOSL2, SDHB, LAT2, RPS16, NDUFS5, COX4I1, ESF1, WIPF1, EBP, DNTTIP2, PTGER2, BAZ1B, NFE2L2, RPL11, ARPC1B, UBE2J2, ISG20L2, COX16, CMTM3, NDUFA1, PLEK, ATXN7, GIMAP7, RORA, CARD16, SUN2, RANBP1, ABHD14B, GNAI2, ATP5MK, SIAH2, MT2A, EXOSC1, GIMAP2, NECAP2, UXT, C2orf68, CBX6, CHIC2, ZNF224, RPS9, KLRC1, HSP90B1, SNRNP27, ENSA, CLDND1, MOB1A, TRIM22, TYROBP, CSTB, LYST, IFI27L2, LYN, DAZAP2, RPL39, LAGE3, DECR1, PAFAH1B1, ANKZF1, ITGA4, DCAF11, DDX3X, CCDC59, CEBPG, TMF1, EIF5, PML, ATP5MJ, RPL23, TMEM179B, AKR1B1, OAS3, GRK6, IRF9, KLF3, LARP7, PRDX5, ZNF331, MIDN, HIPK1, PMEPA1, EIF3G, CSDE1, SSU72, XBP1, MRPS18C, RBM39, ARPC4, H2BC12, AIMP1, NAA50, NPC2, PHYKPL, CRIP1, ELAVL1, RBX1, UBE2F, SLC3A2, SURF4, PTPRA, PPP1R16B, FKBP2, ZNF644, DNAJC2, COQ10B, RAB8B, YTHDC1, RPL7, MTHFD2, EIF5A, PPP1R2, C1D, TNFAIP8, CCDC69, PHLDA1, SCP2, EIF4G2, CPD, ARPC3, H3-3B, SUMO1, PRXL2C, SZRD1, LNPEP, RBPJ, RPS15A, CD58, PJA2, MAPRE1, CIRBP, RO60, TLE1, NDUFA2, ARF4, RAD9A, MARCHF6, SIRAL2, TUBB4B, TXN2, VDAC3, CYSTM1, PIM1, MRPL33, PTGER4, LAMTOR1, YAF2, AKNA, ALOX5AP, MAGED2, MLX, PPP1CB, IFITM1, RPLP2, PSMB1, MAPK1IP1L, UFM1, VPS36, PSMA5, SPTY2D1, COXFA4L3, CFDP1, COMMD6, CDC42SE2, RHOBTB3, PSENEN, VASP, YPEL3, MRPL18, MYLIP, AHNAK, EEF1D, STK10, CAST, KIF2A, TRAF1, FNTA, TIGIT, ANKRD44, NDUFB10, PPM1G, SNRK, HMG20B, RNF167, IRAG2, TMX1, MFF, PFDN4, RPL28, RUNX3, NARF, IFIT3, COA3, MEAF6, LRP10, BCLAF1, EIF3L, GSTO1, SBDS, WHAMM, RGS1, ZBTB7A, SYTL2, LAMTOR2, NOL7, SPAG7, RPL7L1, SAMD9, CCNL1, IFI44, CIAO2B, ATP5MC1, GOLGB1, CAMTA1, CCAR1, MPHOSPH8, MATR3, MRPL23, CCNH, SRRM1, SEC11C, PNISR, ZNF75A, TAGAP, VPS13C, BCAP31, TIMM17B, PDE7A, MRPL42, CCDC107, SIRT2, SPAG9, SLFN13, UBE2A, JAGN1, CHURC1, GAPDH, PGAM1, GLS, SLC25A5, NFKBIZ, PHF3, RPS3A, RAD21, MANF, STRAP, POLD4, RABGAP1L, APOL6, RGCC, OGT, RAB10, MRPS10, SEC11A, LAP3, GOLGA7, DCTN3, MAGOH, RSAD2, HNRNPD, NSMCE3, TBPL1, ATP5PB, TAP1, PPCS, C19orf25, BPTF, PRPF38B, MXD1, MICOS13, DIP2A, ARL4A, ZNF652, DNAJB9, EEF2, BLOC1S4, RPL9, EHD4, XAF1, ZBTB35, BIRC3, SERINC1, RPS19, MRPL57, SPCS2, ROMO1, HAPLN3, SMCHD1, GYPC, ATP6V1F, CHCHD5, PSMA1, LITAF, ELF1, B2M, NDUFB1, GGPS1, OST4, ERGIC1, RGS2, IDH2, HEXA, SMAP2, CMPK2, SLC35E1, LSM4, TFDP2, EVL, CD52, FOS, FYRD1, BPGM, S1PR5, CD55, TAX1BP1, GNL3, CKS2, WAS, RNF145, CRIPT, TFDP1, DBI, PRKAR2A, FBL, UBE2K, HNRNPH1, KLHL24, C1orf162, PPP3CA, ESYT2, ZNF292, APRT, URM1, PMF1, MAZ, ALG13, PEBP1, ATM, PIK3R1, GCLM, S1PR4, YME1L1, TMEM167A, PTPRCAP, ARHGEF2, P4HB, CDK11A, SH3KBP1, YPEL5, RELB, PDCD7, TIPRL, PPP2R5C, RPS19BP1, SPSB3, OASL, U2SURP, NDUFS6, ATP1B3, UQCRQ, PSMD9, YARS1, DDX17, UQCR10, ZDHHC12, RPL37A, ANP32B, POMP, ITGAM, SOCS1, CHMP2A, RPL22, SMDT1, ADRM1, ATP8A1, NBPF10, PSMB8, DDX60L, UBL5, HOXB2, ATP5F1A, NKG7, CIRSR, ZNF655, OGFR, TMEM71, WBP11, GTF3C6, RNF166, CNOT4, SEPTIN9, PYURF, HSPE1, TSC22D4, DNAJB6, C19orf53, COX7A2, FYTTD1, KPNB1, SLC38A2, CXCR3, TXK, CHCHD7, CYFIP2, U2AF1, TUSC2, UBXN1, TENT5A, KMT2A, ZFP36, M6PR, LSM7, BRK1, DAD1, GABARAP, PSMB6, ISCA1, PHF11, GNPTAB, DNAJC7, PPP2R5A, FAM107B, POLR2K, GPS2, PHF14, RHOH, SIGIRR, NENF, REST, CD69, GRIPAP1, LBR, TMC8, SNF8, LIMD2, ATOX1, LAMTOR4, BRI3, MDH2, C1orf122, PLP2, TTC1, MPST, ANXA1, SYNE1, MX1, HMGN2, APOBEC3G, SRGN, RPA2, EZR, GTF3A, DCTN6, CREB1, NDUFB7, ISG20, SASH3, SLC38A1, PTPN12, NRBF2, DYNC1H1, ATP5F1D, PLAC8, KAT6A, HAX1, TAF7, BACC1, ANXA7, TPR, ARRDC3, SEPHS2, SAR1A, PNPLA8, SYTL1, LASP1, PTPN7, NINJ1, PTMA, TMX4, SF1, NMT2, SPCS1, NFATC2IP, IFITM3, TBC1D10C, ANAPC16, IFI44L, HNRNPK, LMAN2, LMNB1, PFDN5, MATK, FURIN, ELOB, ARHGAP9, IER3, TERF1, DGUOK, NIBAN1, ATRX, TRADD, MT1X, IFIH1, ZC3H13, ARL4C, ERP29, FGD3, KLF10, CEP78, GALNT11, SAMD3, SKIL, ZFR, ETS1, MT-ND3, ZNF638, NDUFA3, NIPBL, PRSS23, F2R, FKBP8, CISD2, SVIP, TGIF1, TMEM14B, BCL2A1, NUCLEOLIN, AURKAIP1, GIMAP5, PRKCSH, SAP30BP, XRN1, PDAP1, PPP1R7, COX6C, PLSCR1, POLR2I, MRPS11, TINF2, IRF7, GGNBP2, COPZ1, SYTL3, APOBEC3C, KRTCAP2, MTSS1, NEDD8, ANKRD49, RPL10, ACTG1, PRR4, DNPEP, RER1, TBCC, KLF2, CLTA, DUSP4, NDUFAB1, PLEKHF1, NDUFS4, SELENOW, SSB, PARP8, PIK3IP1, SLC71A1, WARS1, KRCC1, KXD1, SEC61B, CYCS, HMGB1, MAP1LC3A, RHEB, RPL5, GBP2, HSP90AB1, CXCL2, INSIG1, ORMDL1, PRF1, RNMT, CD44, ZNF24, CASP8, THEMIS2, ORAI2, RALBP1, RPL30, ARID4B, DENND3, NHP2, CENPC, OGA, PIN1, TREX1, SLC16A3, LYSMD2, CFAP97, ZNF267, STOM, SLC7A5, C12orf75, NFAT5, GSPT1, KLRB1, MTF2, CAPNS1, PDCD10, SEC62, HNRNPF, PRKD3, NCK1, RCSD1, METAP2, LDHB, MYO1F, RAB9A, SUMO2, ATP2B1, PRP4K, DUSP2, IGFBP7, IL2RB, GPX1, TECR, CARHSP1, TMOD3, CD38, SELL, SUMO3, MAP7D1, TNFRSF4, FIBP, CD160, TGOLN2, MYADM, GSTK1, ARHGAP45, MRPL43, RTF1, ATP5PO, UBE2Q2, BIN2, RNF115, RPL24, TMED10, GLIPR2, TIMM17A, TLN1, ATP6V1G1, N4BP2L1, NBPF15, POLR1H, RPAP2, MOB4, RAD23A, BABAM1, STARD7, SLFN12L, BCL7C, RPS14, NAA10, IAH1, ARRDC2, ASAH1, EIF3B, RPS4Y1, SCAND1, GBP4, HSPD1, HMGN1, PTP4A2, EMC10, DPP7, FAU, CGGBP1, TTC14, SCNM1, ANXA11, PSMC6, CIB1, ARGLU1, NCR3, SLC25A11, TCF25, FAM174C, RPS25, WTAP, PRKAR1A, SKP1, SLIRP, BDP1, MTDH, NFATC3, SRSF10, IL27RA, VSIR, PREX1, PSAP, RGS16, SEPTIN6, HNRNPA2B1, RPS11, CBFB, PAK2, IER2, TPI1, GIMAP6, SP100, LUC7L3, RNH1, ZC3H12A, CDKN1A, N4BP2L2, SEMA4D, MT-CO3, SPON2, DPY30, GABARAPL1, FAM43A, CMC1, BCL7B, SF3B1, CCM2, AP2S1, YWHAZ, DGKZ, SH2D1B, PDIA6, SON, IL1RN, SELENOT, IRF8, SEPTIN1, MACF1, EPM2AIP1, TUBB, BID, TPT1, SSNA1, YWHAH, RAB5A, PDCD2, GFI1, GBP5, DDX46, GRB2, MPLKIP, NOP10, RPL38, STX4, BCL3, USP16, UFC1, ETFA, CCT3, ELOC, TMEM160, KLHDC4, NASP, APLP2, SNX3, H1-10, GTF2A2, LPCAT1, HMGN3, ZRANB2, EIF3H, IRF2BPL, CPNE1, GSTP1, TOMM7, CST7, RPL36A, PSMD13, NDUFB2, GPR183, ZNF600, PNPT1, DTHD1, CKLF, SPATA13, EIF1AX, TUBA4A, SH3GLB1, RPS2, TRAF3IP3, ACTB, DGCR6L
Column: 41467_2022_30893_MOESM8_ESM.xlsx-NKdim-Gene_symbol
Caption: MAST in each of the major cell types and their subcell types (Supplementary Data **5**)  Supplementary Data 5

Paper: PMC9174272 (part 10 of 10)
